Source: Rummagene, which extracts columns of genes from supplementary tables. Genes are given as human symbols even where the study used another organism, and not in the table's order.

Genes (12): DLG2, KCNMA1, PDGFD, NCAM1, ZNF667, NRG1, NRXN3, MAPK10, HIF1A, NRCAM, ACSM3, AJAP1
Column: NIHMS1947085-supplement-1.pdf-1-Unnamed_0

Paper: PMC10942730
